Source: Rummagene, which extracts columns of genes from supplementary tables. Genes are given as human symbols even where the study used another organism, and not in the table's order.

Genes (5): E2F1, E2F2, E2F3, NDC80, NEK2
Column: oncotarget-08-77649.nxml--Gene_A
Caption: breast cancers and found significant correlations between E2F1 overexpression and E2F2, E2F1 overexpression and E2F**3**  Network that includes the 8 query genes (E2F1, E2F2, E2F3, BUBR1, TTK, NDC80, Nek2, Sgo1) and the 50 most frequently altered neighbor genes (out of 279)AHCTF1AURKABIRC5BRCA1BUBR1CP110CDC16CDC6CENPFCENPLCEP250CREBBPCSNK1DDSN1E2F1E2F2E2F3FOXM1KLHL12LRRC59MAPRE1MCL1MDM4MYCNCOA3NCOA6NDC80 (Hec-1)NDE1NEK2NSL1NUF2NUP107NUP133NUP85PARP1PHBPMF1PPP2CBPPP2R5APPP2R5DPRKDCRB1RBL1 (p107)RPL7RPS27RPS6KB1SDCCAG8SGO1SKA2SKP2TFDP1TK1TOM1L1TP53Mps1/TTKTUBGCP3UBE2CXRCC6

Genes (6): BUB1B, E2F2, E2F3, NEK2, SGO1, TTK
Column: oncotarget-08-77649.nxml--Gene_B

Genes (55): AHCTF1, AURKA, BIRC5, BRCA1, BUB1B, CCP110, CDC16, CDC6, CENPF, CENPL, CEP250, CREBBP, CSNK1D, DSN1, E2F1, E2F2, E2F3, FOXM1, KLHL12, LRRC59, MAPRE1, MCL1, MDM4, MYC, NCOA3, NCOA6, NDE1, NEK2, NSL1, NUF2, NUP107, NUP133, NUP85, PARP1, PHB1, PMF1, PPP2CB, PPP2R5A, PPP2R5D, PRKDC, RB1, RPL7, RPS27, RPS6KB1, SDCCAG8, SGO1, SKA2, SKP2, TFDP1, TK1, TOM1L1, TP53, TUBGCP3, UBE2C, XRCC6
Column: oncotarget-08-77649.nxml--Gene

Paper: PMC5652806
